Paper: PMC3495658
Gene lists read by software from the paper's tables and supplementary files (Rummagene). Names were converted to human gene symbols, whatever the organism studied; row order is not kept.

Column: 1755-8794-5-48-S3.xls-Comparison-Additional_File_3_Similar_gene_expressions_among_NB_and_PCC_Genes_are_ranked_by_their_incidence_in_the_different_studies
Caption: have identified 62 genes that were common in at least two comparisons (Additional file **3**)  Additional file 3Similar gene expressions among NB and PCC. Genes are ranked by their incidence in the different studies  Click here for file
Genes (62): FBXO42, NFATC3, DIAPH1, CLTA, TRIM26, DNAJB12, IKBKG, SMYD5, ATXN7L3B, LRCH4, RUSC2, HSPBP1, CLK3, UBE2D4, CELF3, AP2S1, POLG, CHMP7, GNB3, DRG2, SNX11, DXO, ZDHHC6, PLEKHJ1, TIMM17B, SGSM3, NFRKB, GRK2, WDTC1, MVK, H6PD, MRPL57, SFSWAP, PDPK1, TBC1D22A, RHOT2, SFTPC, GIGYF2, COMMD4, VPS39, GATD3, SH2B1, MICU1, SAP18, MLX, VPS52, TSFM, LDB1, XPO6, NDUFA9, RMND5B, ELOB, SART3, B4GALT3, NDST2, MOGS, STK11, SRP19, ANAPC5, CUL9, GCAT, RXRB
